Paper: PMC10675918
Source: Rummagene, which extracts columns of genes from supplementary tables. Genes are given as human symbols even where the study used another organism, and not in the table's order.

Column: 40779_2023_494_MOESM2_ESM.xls-GPCR_list-GPCRs; 40779_2023_494_MOESM2_ESM.xls-differentially_expressed_mRNAs-GPCRs
Caption: Additional file 2: The GPCRs gene set
Genes (805): ACKR1, ACKR2, ACKR3, ACKR4, ACKR5, ADCYAP1R1, ADGRA1, ADGRA2, ADGRA3, ADGRB1, ADGRB2, ADGRB3, ADGRD1, ADGRD2, ADGRE1, ADGRE2, ADGRE3, ADGRF1, ADGRF3, ADGRF4, ADGRF5, ADGRG1, ADGRG2, ADGRG3, ADGRG4, ADGRG5, ADGRG6, ADGRG7, ADGRL1, ADGRL2, ADGRL3, ADGRL4, ADGRV1, ADORA1, ADORA2A, ADORA2B, ADORA3, ADRA1A, ADRA1B, ADRA1D, ADRA2A, ADRA2B, ADRA2C, ADRB1, ADRB2, ADRB3, AGTR1, AGTR2, APLNR, AVPR1A, AVPR1B, AVPR2, BDKRB1, BDKRB2, BRS3, C3AR1, C5AR1, C5AR2, CALCR, CALCRL, CASR, CCKAR, CCKBR, CCR1, CCR10, CCR2, CCR3, CCR4, CCR5, CCR6, CCR7, CCR8, CCR9, CCRL2, CELSR1, CELSR2, CELSR3, CHRM1, CHRM2, CHRM3, CHRM4, CHRM5, CMKLR1, CMKLR2, CNR1, CNR2, CRHR1, CRHR2, CX3CR1, CXCR1, CXCR2, CXCR3, CXCR4, CXCR5, CXCR6, CYSLTR1, CYSLTR2, DRD1, DRD2, DRD3, DRD4, DRD5, ECD, EDAR, EDNRA, EDNRB, F2R, F2RL1, F2RL2, F2RL3, FAR1, FFAR1, FFAR2, FFAR3, FFAR4, FPR1, FPR2, FPR3, FSCB, FSHR, FZD1, FZD10, FZD2, FZD3, FZD4, FZD5, FZD6, FZD7, FZD8, FZD9, GABBR1, GABBR2, GALR1, GALR2, GALR3, GCGR, GHRHR, GHSR, GIPR, GLP1R, GLP2R, GNRHR, GPBAR1, GPER1, GPR101, GPR119, GPR12, GPR132, GPR135, GPR139, GPR141, GPR142, GPR143, GPR146, GPR148, GPR149, GPR15, GPR150, GPR151, GPR152, GPR153, GPR156, GPR157, GPR158, GPR160, GPR161, GPR162, GPR17, GPR171, GPR173, GPR174, GPR176, GPR179, GPR18, GPR183, GPR19, GPR20, GPR21, GPR22, GPR25, GPR26, GPR27, GPR3, GPR31, GPR32, GPR33, GPR34, GPR35, GPR37, GPR37L1, GPR39, GPR4, GPR42, GPR45, GPR50, GPR52, GPR55, GPR6, GPR61, GPR62, GPR63, GPR65, GPR68, GPR75, GPR78, GPR82, GPR83, GPR84, GPR85, GPR87, GPR88, GPRC5A, GPRC5B, GPRC5C, GPRC5D, GPRC6A, GRM1, GRM2, GRM3, GRM4, GRM5, GRM6, GRM7, GRM8, GRPR, HCAR1, HCAR2, HCAR3, HCRTR1, HCRTR2, HRH1, HRH2, HRH3, HRH4, HTR1A, HTR1B, HTR1D, HTR1E, HTR1F, HTR2A, HTR2B, HTR2C, HTR4, HTR5A, HTR6, HTR7, KISS1R, LGR4, LGR5, LGR6, LHCGR, LPAR1, LPAR2, LPAR3, LPAR4, LPAR5, LPAR6, LTB4R, LTB4R2, MAS1, MAS1L, MC1R, MC2R, MC3R, MC4R, MC5R, MCHR1, MCHR2, MLNR, MRGPRD, MRGPRE, MRGPRF, MRGPRG, MRGPRX1, MRGPRX2, MRGPRX3, MRGPRX4, MTNR1A, MTNR1B, NMBR, NMUR1, NMUR2, NPBWR1, NPBWR2, NPFFR1, NPFFR2, NPM1, NPSR1, NPY1R, NPY2R, NPY4R, NPY5R, NTSR1, NTSR2, NUDT15, OPN1LW, OPN1MW, OPN1MW2, OPN1MW3, OPN1SW, OPN3, OPN4, OPN5, OPRD1, OPRK1, OPRL1, OPRM1, OR10A2, OR10A3, OR10A4, OR10A5, OR10A6, OR10A7, OR10AC1, OR10AD1, OR10AG1, OR10C1, OR10D3, OR10G2, OR10G3, OR10G4, OR10G6, OR10G7, OR10G8, OR10G9, OR10H1, OR10H2, OR10H3, OR10H4, OR10H5, OR10J1, OR10J4, OR10J5, OR10K1, OR10K2, OR10P1, OR10Q1, OR10R2, OR10S1, OR10T2, OR10V1, OR10W1, OR10X1, OR10Z1, OR11A1, OR11G2, OR11H1, OR11H12, OR11H2, OR11H4, OR11H6, OR11H7, OR11L1, OR12D2, OR12D3, OR13A1, OR13C2, OR13C3, OR13C4, OR13C5, OR13C8, OR13C9, OR13D1, OR13F1, OR13G1, OR13H1, OR13J1, OR14A16, OR14A2, OR14C36, OR14I1, OR14J1, OR14K1, OR14L1, OR1A1, OR1A2, OR1B1, OR1C1, OR1D2, OR1D4, OR1D5, OR1E1, OR1E2, OR1F1, OR1G1, OR1I1, OR1J1, OR1J2, OR1J4, OR1K1, OR1L1, OR1L3, OR1L4, OR1L6, OR1L8, OR1M1, OR1N1, OR1N2, OR1Q1, OR1S1, OR1S2, OR2A1, OR2A12, OR2A14, OR2A2, OR2A25, OR2A4, OR2A5, OR2A7, OR2AE1, OR2AG1, OR2AG2, OR2AJ1, OR2AK2, OR2AP1, OR2AT4, OR2B11, OR2B2, OR2B3, OR2B6, OR2B8, OR2C1, OR2C3, OR2D2, OR2D3, OR2F1, OR2F2, OR2G2, OR2G3, OR2G6, OR2H1, OR2H2, OR2I1, OR2J1, OR2J2, OR2J3, OR2K2, OR2L13, OR2L2, OR2L3, OR2L5, OR2L8, OR2M2, OR2M3, OR2M4, OR2M5, OR2M7, OR2S2, OR2T1, OR2T10, OR2T11, OR2T12, OR2T2, OR2T27, OR2T29, OR2T3, OR2T33, OR2T34, OR2T35, OR2T4, OR2T5, OR2T6, OR2T7, OR2T8, OR2V1, OR2V2, OR2W1, OR2W3, OR2Y1, OR2Z1, OR3A1, OR3A2, OR3A3, OR4A15, OR4A16, OR4A47, OR4A5, OR4B1, OR4C11, OR4C12, OR4C13, OR4C15, OR4C16, OR4C3, OR4C45, OR4C46, OR4C5, OR4C6, OR4D1, OR4D10, OR4D11, OR4D2, OR4D5, OR4D6, OR4D9, OR4E1, OR4E2, OR4F15, OR4F17, OR4F21, OR4F3, OR4F5, OR4F6, OR4K1, OR4K13, OR4K14, OR4K15, OR4K17, OR4K2, OR4K3, OR4K5, OR4L1, OR4M1, OR4M2, OR4N2, OR4N4, OR4N5, OR4P4, OR4Q2, OR4Q3, OR4S1, OR4S2, OR4X1, OR4X2, OR51A2, OR51A4, OR51A7, OR51B2, OR51B4, OR51B5, OR51B6, OR51D1, OR51E1, OR51E2, OR51F1, OR51F2, OR51G1, OR51G2, OR51I1, OR51I2, OR51L1, OR51M1, OR51Q1, OR51S1, OR51T1, OR51V1, OR52A1, OR52A5, OR52B2, OR52B4, OR52B6, OR52D1, OR52E1, OR52E2, OR52E4, OR52E5, OR52E6, OR52E8, OR52H1, OR52I1, OR52I2, OR52J3, OR52K1, OR52K2, OR52L1, OR52M1, OR52N1, OR52N2, OR52N4, OR52N5, OR52P1, OR52R1, OR52W1, OR56A1, OR56A3, OR56A4, OR56A5, OR56B1, OR56B2, OR56B4, OR5A1, OR5A2, OR5AC2, OR5AK2, OR5AL1, OR5AN1, OR5AP2, OR5AR1, OR5AS1, OR5AU1, OR5B12, OR5B17, OR5B2, OR5B21, OR5B3, OR5C1, OR5D13, OR5D14, OR5D16, OR5D18, OR5F1, OR5H1, OR5H14, OR5H15, OR5H2, OR5H6, OR5I1, OR5J2, OR5K1, OR5K2, OR5K3, OR5K4, OR5L1, OR5L2, OR5M1, OR5M10, OR5M11, OR5M3, OR5M8, OR5M9, OR5P2, OR5P3, OR5T1, OR5T2, OR5T3, OR5V1, OR5W2, OR6A2, OR6B1, OR6B2, OR6B3, OR6C1, OR6C2, OR6C3, OR6C4, OR6C6, OR6C65, OR6C68, OR6C70, OR6C74, OR6C75, OR6C76, OR6F1, OR6J1, OR6K2, OR6K3, OR6K6, OR6M1, OR6N1, OR6N2, OR6P1, OR6Q1, OR6S1, OR6T1, OR6V1, OR6X1, OR6Y1, OR7A10, OR7A17, OR7A5, OR7C1, OR7C2, OR7D2, OR7D4, OR7E24, OR7G1, OR7G2, OR7G3, OR8A1, OR8B12, OR8B2, OR8B3, OR8B4, OR8B8, OR8D1, OR8D2, OR8D4, OR8G1, OR8G5, OR8H1, OR8H2, OR8H3, OR8I2, OR8J1, OR8J2, OR8J3, OR8K1, OR8K3, OR8K5, OR8S1, OR8U1, OR8U3, OR8U8, OR8U9, OR9A2, OR9A4, OR9G1, OR9G4, OR9G9, OR9I1, OR9K2, OR9Q1, OR9Q2, OXER1, OXGR1, OXTR, P2RY1, P2RY10, P2RY11, P2RY12, P2RY13, P2RY14, P2RY2, P2RY4, P2RY6, P2RY8, PRLHR, PROKR1, PROKR2, PTAFR, PTGDR, PTGDR2, PTGER1, PTGER2, PTGER3, PTGER4, PTGFR, PTGIR, PTH1R, PTH2R, QRFPR, RABAC1, RGR, RHAG, RHO, RRH, RXFP1, RXFP2, RXFP3, RXFP4, S1PR1, S1PR2, S1PR3, S1PR4, S1PR5, SCTR, SLC31A2, SMO, SSTR1, SSTR2, SSTR3, SSTR4, SSTR5, STX8, SUCNR1, SYCP3, TAAR1, TAAR2, TAAR5, TAAR6, TAAR8, TAAR9, TACR1, TACR2, TACR3, TAS1R1, TAS1R2, TAS1R3, TAS2R1, TAS2R10, TAS2R13, TAS2R14, TAS2R16, TAS2R19, TAS2R20, TAS2R3, TAS2R30, TAS2R31, TAS2R38, TAS2R39, TAS2R4, TAS2R40, TAS2R41, TAS2R42, TAS2R43, TAS2R45, TAS2R46, TAS2R5, TAS2R50, TAS2R60, TAS2R7, TAS2R8, TAS2R9, TBXA2R, TRHR, TSHR, UTS2R, VIPR1, VIPR2, VN1R1, VN1R2, VN1R3, VN1R4, VN1R5, XCR1

Column: 40779_2023_494_MOESM2_ESM.xls-differentially_expressed_mRNAs-GSE80601
Caption: Additional file 2: The GPCRs gene set
Genes (274): ABCD2, ABCG1, ADAM23, ADAM8, ADAMTS5, ADGRE1, ADGRF1, ADM, ALAD, ALDH1B1, ALOX5AP, ANXA1, ANXA2, ANXA3, AP1S2, APOA4, APOBEC1, AR, ARHGAP25, ARHGDIB, ARPC1B, ATF3, ATP6V0D2, B4GALT6, BCL6, BICC1, BTG2, C1QB, C3AR1, C6, CAPG, CCDC80, CCN1, CCND1, CCR2, CD14, CD180, CD200, CD24, CD300LB, CD300LD, CD34, CD36, CD37, CD52, CD53, CD68, CD72, CD74, CD84, CD9, CD93, CDKN2C, CERK, CFAP45, CHST12, CLCA1, CLEC12A, CLEC7A, CLIC1, COL1A1, COL1A2, COL3A1, COL4A1, COL6A1, COL6A2, COL6A3, CPE, CRIP1, CSF2RB, CSRP1, CSRP3, CTSD, CTSK, CTSS, CXCL16, CYBA, CYBB, CYGB, CYP1A2, CYP39A1, CYP7B1, CYTH4, DHRS9, DPEP1, DPEP2, DPT, ELOVL3, EMP1, EMP3, ENTPD1, EVI2B, F11, F13A1, FABP2, FABP7, FAM180A, FBLN5, FCER1G, FGL1, FITM1, FLRT2, FRZB, FSTL1, FXYD5, GABRA3, GDF10, GDPD1, GLIPR1, GLUL, GPNMB, GPR183, GPR65, GPX3, GSTM4, GYG1, H2AC4, H4C9, HACD4, HEG1, HEXB, HPGDS, HPSE, IFI30, IFI44, IGSF6, IL10RB, IL1RN, IL7R, IQGAP1, ISLR, ISYNA1, ITGA8, ITGAM, ITGAX, ITGB2, KLF6, LAPTM5, LBH, LCN2, LDAF1, LEPROT, LGALS3, LGMN, LHFPL6, LHPP, LILRB4, LPL, LRTM1, LUM, LY6D, LY6E, LY86, LYVE1, MAMDC2, MAN1C1, MFAP4, MFGE8, MFSD2A, MKNK2, MMD2, MMP12, MMP14, MMP2, MPP1, MSN, MSR1, MXRA8, MYC, MYO1F, MYO5A, NAMPT, NCF1, NCKAP1L, NID1, NNMT, NPR2, NR1D2, NR1I4, NRG4, NUCB2, NXPE2, OAT, OBP2A, OLFML3, ORM2, OSMR, P2RY14, P2RY6, PAMR1, PCP4L1, PDGFRA, PDGFRB, PHOSPHO1, PLA2G7, PLAC8, PLD3, PLD4, PLEK, PLEKHO1, PLK3, PLSCR2, PLXDC2, PMP22, POSTN, PPIC, PPL, PRKCB, PTPRC, PYGB, RAB31, RAB8B, RAC2, RGS1, RGS2, RHOC, ROBO2, S100A8, SAA1, SAA2, SCARA5, SCUBE1, SDR9C7, SDS, SFRP1, SH3BGRL3, SH3KBP1, SLA, SLC11A1, SLC1A2, SLC25A24, SLC25A4, SLC37A2, SLC3A1, SLC66A3, SLC6A8, SLCO2A1, SOAT1, SPARC, SPARCL1, SPI1, SPP1, SPP2, SPRR1A, STING1, SULT1B1, SUSD4, TBX20, TBX3, TCF21, TGFBR2, THBS1, THBS2, TIFA, TIMP2, TIMP3, TIPE1, TLR7, TLR8, TM6SF1, TMEM178A, TMEM86A, TMPRSS2, TOR3A, TPM1, TPM4, TREM2, TYROBP, UBE2N, UCP2, VCAM1, VIM, VNN1, WLS

Column: 40779_2023_494_MOESM2_ESM.xls-differentially_expressed_mRNAs-GSE89147
Caption: Additional file 2: The GPCRs gene set
Genes (813): ABCC4, ABCG1, ABCG5, ABCG8, ACACA, ACLY, ACOT2, ACOT9, ACSL3, ACSL4, ACTA2, ACTG1, ACYP2, ADAM8, ADAMTS12, ADAMTS2, ADAMTS5, ADCY7, ADCY9, ADGRA2, ADGRE1, AFAP1, AFP, AHNAK, AHNAK2, AIF1, AKNA, ALAD, ALDH18A1, ALDH1B1, ALDH1L1, ALDH1L2, ALOX5AP, AMDHD1, AMOT, ANGPTL6, ANLN, ANO6, ANTXR1, ANXA1, ANXA2, ANXA3, ANXA5, AP1S2, APAF1, APOA4, APP, AR, ARHGAP11A, ARHGAP25, ARHGAP30, ARHGDIB, ARHGEF16, ARID4B, ARID5B, ARL4C, ARMCX4, ARPC1B, ARSB, ASF1B, ASIC5, ASPM, ATAD2, ATF3, ATP10D, ATP11A, ATP5IF1, ATP6V0D2, AURKA, AURKB, AXL, B4GALT6, BAMBI, BASP1, BCL2L11, BGN, BICC1, BIK, BIRC5, BLNK, BTG2, BTG3, BUB1, BUB1B, C1QA, C1QB, C1QC, C3AR1, C6, C8B, CALML4, CAPG, CAPN6, CASP6, CAV2, CAVIN1, CBR3, CCDC117, CCDC120, CCDC3, CCDC80, CCDC88A, CCL5, CCNA2, CCNB1, CCNB2, CCND1, CCR2, CCR5, CD14, CD163, CD200, CD207, CD24, CD300A, CD300LB, CD34, CD36, CD38, CD44, CD48, CD52, CD53, CD68, CD72, CD74, CD84, CD9, CD93, CDC20, CDC42EP5, CDCA3, CDCA5, CDCA8, CDH1, CDH11, CDK1, CDKN1A, CDKN2C, CDKN2D, CELA1, CENPA, CENPC, CENPF, CENPM, CEP192, CEP55, CERK, CFHR3, CHD1L, CIB2, CKAP2, CKAP4, CKB, CKLF, CKS2, CLCA1, CLEC6A, CLEC7A, CLIC1, CLMN, CLPX, CMTM3, CMTM7, CNMD, COL12A1, COL14A1, COL1A1, COL1A2, COL3A1, COL4A1, COL4A2, COL4A5, COL5A1, COL5A2, COL6A1, COL6A2, COL6A3, CORO1A, COTL1, CP, CPE, CPEB2, CPSF4L, CPXM1, CRAT, CRIP1, CRTAP, CSF1R, CSF2RA, CSF2RB, CSN3, CSRP3, CTPS2, CTSD, CTSK, CTSS, CX3CR1, CXADR, CXCL14, CXCL16, CXCR4, CYB561, CYBA, CYBB, CYGB, CYP1B1, CYP2U1, CYP39A1, CYP7B1, CYRIA, CYTIP, DAB2, DCAF12L1, DCK, DCLRE1A, DCUN1D4, DDIT4, DDX39A, DHCR24, DHCR7, DKK3, DMPK, DOCK10, DOCK11, DPEP1, DPT, DPYS, DPYSL2, DPYSL3, DRAM1, DUSP1, DUSP14, DYNLL1, E2F2, ECM1, ECT2, EDA2R, EDNRB, EEIG1, EFEMP2, EGFR, EHD4, EID1, EID2, ELOVL3, ELOVL6, ELP4, EMILIN1, EMP1, EMP3, ENAH, ENC1, ENPP3, EPCAM, EPPK1, EVA1B, EVI2A, EVL, EXTL1, F11, FABP4, FABP7, FAM151B, FAM89A, FAR1, FASN, FBN1, FBXO21, FBXO30, FBXO31, FCER1G, FCGR1A, FDFT1, FERMT3, FGL1, FGL2, FICD, FITM1, FLI1, FLNA, FLRT2, FMN1, FMN2, FMNL2, FMO5, FN3K, FNDC3B, FOXN3, FRK, FRMD4A, FRZB, FSCN1, FST, FSTL1, FXYD5, FYB1, GAB2, GABARAPL1, GALE, GAS2L3, GAS6, GATM, GCA, GDF10, GGCT, GIMAP4, GLE1, GLIPR1, GLTP, GLUL, GNA14, GOLM1, GPC3, GPCPD1, GPNMB, GPR137B, GPR65, GPRASP3, GPSM3, GPX3, GPX7, GPX8, GSPT2, GUCY1A1, GYG1, H2AC4, H2BC21, HACD4, HAO2, HCK, HCLS1, HECTD2, HEPH, HERPUD1, HERPUD2, HEXA, HEXB, HIP1, HIVEP3, HMGB2, HMGCR, HMMR, HOMER2, HPSE, HSBP1L1, HSD17B2, HSF2BP, HTRA1, HTRA3, HUNK, ICAM1, IER5, IFI44, IFI44L, IFIT2, IFNAR2, IGF2BP2, IGFBP7, IGSF6, IKBIP, IKZF1, IL10RB, IL15RA, IL1RAP, IL2RG, IL33, IL7R, INCENP, INPP5D, INTS2, IQGAP1, IRF8, ISLR, ISYNA1, ITGA4, ITGA6, ITGA8, ITGAL, ITGAX, ITGB2, ITM2C, ITPRIPL2, JAK3, JPT1, KCNJ10, KCNN2, KCTD12, KIF22, KIF23, KIF2C, KIF4A, KLB, KLF6, KLF9, KLHL13, KLHL2, KLHL21, KLHL24, KRT18, KRT8, KYNU, LAMA2, LAMA3, LAMB1, LBH, LBR, LCN2, LDHB, LDLR, LGALS1, LGALS3, LGALS3BP, LGALSL, LGI2, LGMN, LHFPL6, LHPP, LIFR, LMNA, LMO2, LONRF3, LOX, LOXL1, LPL, LPXN, LRIT2, LRP1, LST1, LTB, LTBP2, LUM, LURAP1L, LY6D, LY6E, LY86, LY9, MAD2L1, MAFB, MAMDC2, MAP2K5, MAP4K4, MARCHF1, MARCKS, MARVELD3, MBNL3, MCL1, MCM10, MCM5, MCM6, MEF2C, MEIOB, MEIS1, MELK, MFGE8, MGP, MID1IP1, MIMS1, MIS18BP1, MKI67, MKRN1, MLKL, MMP12, MMP14, MMP2, MN1, MOB3A, MORF4L2, MPEG1, MPP1, MRC2, MS4A7, MSN, MTHFD1L, MTMR11, MTPN, MVD, MXRA8, MYADM, MYBL1, MYO1F, MYOF, N4BP2L1, NAV1, NCAPG, NCAPG2, NCAPH, NCF2, NCF4, NCKAP1L, NCMAP, NEDD9, NFE2L2, NIBAN1, NID1, NIPA1, NLRP12, NNMT, NOX4, NPDC1, NPR2, NPR3, NPTX1, NR1D1, NR1I3, NR1I4, NRM, NRROS, NTRK2, NUCB2, NUF2, NUP58, NUPR1, NUSAP1, OAT, OBP2A, OLFM3, OLFML3, ORM2, OSBPL3, OSMR, OTULINL, OXCT1, P2RY14, P2RY6, PALD1, PAMR1, PBK, PBX3, PCDHB9, PCK1, PCK2, PCOLCE, PCP4L1, PCSK9, PCTP, PDGFRA, PDGFRB, PDK4, PDLIM2, PFKFB3, PFKP, PGAP1, PGD, PHLDA3, PIGL, PIM3, PIP4K2A, PITPNM1, PKHD1, PKIA, PKIB, PKM, PLA2G12A, PLA2G15, PLA2G4A, PLA2G7, PLAC8, PLAGL1, PLAT, PLCXD2, PLD3, PLD4, PLEK, PLEKHA2, PLEKHB1, PLEKHF1, PLEKHO1, PLGRKT, PLK4, PLP2, PLPP2, PLS1, PLSCR1, PLTP, PLXDC2, PLXNB1, PMEPA1, PMP22, PMVK, POC1A, POSTN, PPIC, PPL, PPP1R3G, PPP2R5A, PRC1, PRG4, PRKCB, PRKD3, PRLR, PROM1, PRR15, PSAP, PSAT1, PTBP1, PTGER4, PTGFRN, PTGIS, PTGR1, PTGS1, PTPRC, PYCARD, PYGB, RAB27A, RAB30, RAB31, RAB34, RAB8B, RAC2, RACGAP1, RAD51, RAD51B, RARB, RASL11B, RBL1, RBM43, RBP1, RCL1, RCN1, RCN3, RD3, REEP5, RETREG1, RFX4, RGS10, RGS19, RGS2, RHOC, RNASEL, RNF145, RNF217, ROBO1, RRM2, RTN4, RTP4, S100A6, S100A8, S100A9, SAA1, SAA2, SAMD4A, SAMD9L, SAMHD1, SASH3, SCD, SCD5, SDC1, SDC4, SDR42E1, SDR9C7, SELENBP1, SELENOM, SEMA4D, SERPINA12, SERPINA7, SERPINA9, SERPINH1, SETD7, SH3BGRL3, SHCBP1, SHISA5, SIRPA, SLC11A1, SLC15A3, SLC16A5, SLC1A2, SLC1A4, SLC20A1, SLC22A4, SLC25A24, SLC25A25, SLC25A30, SLC25A36, SLC25A4, SLC26A4, SLC37A2, SLC38A2, SLC39A2, SLC3A1, SLC41A2, SLC43A2, SLC44A2, SLC49A4, SLC66A3, SLC6A8, SLC7A7, SLFN5, SMC2, SMC4, SMIM13, SMIM3, SMOC2, SMPD3, SNTG2, SOAT1, SOCS5, SOX4, SOX5, SOX6, SOX9, SPARC, SPARCL1, SPART, SPATS2L, SPC25, SPEG, SPI1, SPP1, SPRY4, SPSB1, SQLE, SRD5A1, SREBF1, SRGN, SS18L1, ST8SIA4, STEAP2, STMN1, STOM, STX3, SUGCT, SULT1B1, SULT1C2, SUSD1, SUSD4, SYK, SYNPO, SYT1, SYTL2, TACC3, TAGLN2, TBX20, TCEAL8, TCEAL9, TCF21, TEAD1, TENM3, TES, TEX12, TFPI, TFRC, TGFBR2, TGM2, THBD, THBS2, THEMIS2, TIMP1, TIMP2, TIMP3, TINAG, TIPE1, TLE1, TLR1, TLR4, TM6SF1, TM9SF2, TMEM176B, TMEM178A, TMEM47, TMEM86A, TMPRSS2, TMSB10, TMSB4X, TNC, TNFAIP3, TNFAIP8, TNFRSF21, TNFSF12, TNNT2, TNXB, TOB2, TOP2A, TOR3A, TOR4A, TPM1, TPM4, TPPP, TREM2, TRIM35, TRIM47, TRIM59, TSC22D2, TSPAN13, TSPAN17, TSPAN4, TSPAN7, TSPAN8, TTC39A, TUBA1A, TUBB, TUBB2A, TUBB6, TYROBP, UAP1L1, UBD, UBE2C, UCP2, UGT3A1, UGT3A2, UNC13B, USP18, VIM, VSTM4, WEE1, WFDC3, WLS, WT1, YOD1, YWHAH, ZEB2, ZFPM2, ZMAT3

Column: 40779_2023_494_MOESM2_ESM.xls-differentially_expressed_mRNAs-5_common_elements_in_GSE80601_GSE89147_and_GPCRs
Caption: Additional file 2: The GPCRs gene set
Genes (5): C3AR1, CCR2, GPR65, P2RY14, P2RY6
